Paper: PMC4732616 (part 4 of 4)
Source: Rummagene, which extracts columns of genes from supplementary tables. Genes are given as human symbols even where the study used another organism, and not in the table's order.

Column: pone.0148039.s004.xlsx-S4_Table-Unnamed_14
Genes (195): ABCD1, ADGRG1, AGA, AIPL1, ALG12, ALG3, ALG6, ALG8, ALG9, ANKH, AP4E1, AP4M1, ARFGEF2, ARG1, ARHGEF9, ARL13B, ARL6, ASPM, ATP6AP2, ATP6V0A2, ATP7A, ATR, AVPR2, BBS1, BBS10, BBS12, BBS2, BBS4, BBS5, BBS7, BBS9, BCKDHA, BCKDHB, BCOR, BRWD3, CBL, CBS, CC2D1A, CC2D2A, CDH15, CDK5RAP2, CEP152, COG1, COG8, COL4A1, CPAP, CRB1, CRBN, CRX, CTSA, CUL4B, DBT, DIP2B, DKC1, DLD, DLG3, DNMT3B, DPM1, EP300, ERCC1, ERCC2, ERCC3, ERCC5, ERCC6, ERCC8, FANCB, FH, FKRP, FKTN, FLNA, FUCA1, GAD1, GALC, GDI1, GFAP, GK, GLB1, GNPTAB, GNPTG, GPC3, GRIK2, GTF2H5, GUSB, HCCS, HDAC4, HPRT1, HSD17B10, HUWE1, IDS, IDUA, IGBP1, IGF1, IKBKG, IMPDH1, INPP5E, KCNJ10, KCNK9, KIFBP, KIRREL3, KLF8, LAMA2, LARGE1, LCA5, LRAT, MAGT1, MAOA, MAP2K2, MCOLN1, MCPH1, MED17, MGAT2, MKS1, MOCS1, MOCS2, MPDU1, MPLKIP, MYCN, NDUFA1, NECTIN1, NEU1, NRAS, NSDHL, OFD1, PAK3, PAX6, PCNT, PDHA1, PEX7, PGK1, PLP1, PMM2, PNKP, POMT2, PORCN, PRPS1, QDPR, RAB3GAP1, RAF1, RD3, RDH12, RELN, RPGRIP1, RPS6KA3, RUBCN, SETBP1, SHOC2, SHROOM4, SLC16A2, SLC17A5, SLC25A15, SLC25A22, SLC2A1, SLC35C1, SLC46A1, SLC4A4, SMC3, SMS, SNAP29, SOBP, SOS1, SOX3, SPATA7, SPRED1, SPTAN1, SRD5A3, SRPX2, STIL, SUMF1, SUOX, SYP, TBC1D24, TBCE, TCF4, TGFBR1, TGFBR2, TIMM8A, TMEM216, TMEM67, TRAPPC9, TRIM32, TSEN2, TSEN54, TSPAN7, TTC8, TUBA1A, TUBB2B, TUSC3, UBE2A, VLDLR, VRK1, WDR62, ZDHHC9, ZEB2, ZNF41, ZNF711
